Paper: PMC6527214
Gene lists read by software from the paper's tables and supplementary files (Rummagene). Names were converted to human gene symbols, whatever the organism studied; row order is not kept.

Column: pgen.1007834.s007.xlsx-B_Human_Orthologs-Human_Gene_Symbol
Caption: a significant (P = 9.99 × 10−4) network of 81 candidate genes (Fig 3, **S7 Table**)  A significant genetic interaction network with no missing genes.(A) Genes in network. (B) Human orthologs. (C) Pathway and gene ontology enrichment analysis.(XLSX)  Click here for additional data file
Genes (290): MAP4K4 FOSB FGF6 SSH2 FZD8 TXK TRPC5 PTPRC EGR4 HCK ABL1 PHF19 RIPK1 FZD5 FGF16 HMCN1 TPM3 EN1 PITPNM3 CDCA4 PITPNM2 ITK FZD2 ADCY4 PTK6 OBSCN PIK3R3 PTPRS SDC1 FAT4 FGF7 DRP2 EGFR ZBTB37 CREB5 ERBB2 LRRN3 BMPR1A ADCY7 FGF11 ASXL1 DUSP7 DMD EBF4 MAP3K7 BLK DLG3 CRB1 KIRREL2 DCHS1 SDC2 FZD7 TRPC4 TBL1XR1 FHDC1 AFF1 CBX8 EGR1 STRN4 FBN2 GPC2 PDE4B DUSP8 UTRN ADCY8 DLG1 SIPA1L3 CES2 PTPRF SKI FAT1 FZD9 TTN TRPC3 ADCY2 TBL1Y ERBB3 SRF FMN1 GPC6 MPP2 MYO3B PFN4 PDE4D CBX4 SDC4 EIF1AY TNIK ATF2 TPM1 LYN FRK DUSP18 ZNF608 PARD3B ADCY3 STRN3 RERE LRRC7 PIK3R1 LCK KMT2A LTBP2 FZD3 TRPC6 CRB2 FGF5 YES1 FGF10 KIRREL1 KIRREL3 IGSF22 ROBO3 RACGAP1 INF2 MTF2 BATF3 CLASP1 SKOR2 FZD10 AFF2 ACVR1C FGF4 MEN1 PLCG1 ZNF609 CBX7 FGF14 RAP1GAP DAAM1 GRHL1 TPM4 GRID2IP TEC SFRP4 FGF19 PIK3R2 FOS BMX SERTAD1 GRHL2 CCNB1 FGR NKD2 DLG4 FGF22 TGFBR1 PTPRZ1 LMO1 GPC4 TRPC7 NLK ASXL3 PARD3 SMO PTPRG GRHL3 BTK SKIL MINK1 SCRIB ATN1 SRMS STRN SDC3 IGFN1 FOSL1 DLG2 MPP4 FYN LINGO2 TPM2 CCNB3 LRRC1 DUSP10 HIVEP2 PDE9A ABL2 SRC ASXL2 LRRN1 FBN3 DUSP9 BATF2 ADCY6 JDP2 CCNB2 ACVR1 DUSP14 STARD13 DCHS2 BATF ROBO4 FGF1 PITPNB NKD1 EBF2 EIF1AX FGF20 FOSL2 PDE4C MPP3 MAP3K20 RHBDL3 FBN1 LRRTM1 PTPRD MPP1 PALS1 CBX2 LMO3 LRRN2 MPP7 KMT2B STARD8 GPC5 FGF13 FZD6 LMO2 FGF23 ROBO2 BMPR1B PLCG2 RHBDL2 PDE4A NPHS1 LRBA OBSL1 CASK FGF3 FAT2 LTBP4 NRK GPC3 GPC1 RYK LTBP3 FGF9 ZBTB12 MALT1 EN2 FGF2 EYS SSH3 FGF21 LTBP1 RHBDL1 TBL1X ADCY5 ATF3 CLASP2 HIVEP1 ACVR1B FPGS DUSP6 SLA2 HIVEP3 FZD1 EGR3 ROBO1 CBX6 DUSP1 RAP1GAP2 DUSP4 DAAM2 FRZB SERTAD2 ERBB4 ATF7 SPEG FAT3 FGF12 DLC1 FZD4 FMN2 ADCY1 CCNO MYO3A DUSP16 EGR2 AFF4 PHF1 PITPNM1 CDH23 TRPC1 PITPNC1 NBEA AFF3 EBF1 EBF3
